Paper: PMC2997170
Gene lists read by software from the paper's tables and supplementary files (Rummagene). Names were converted to human gene symbols, whatever the organism studied; row order is not kept.

Column: v1.xml-Table_1-Gene_Symbol
Genes (26): CLDN11, ERMAP, SNAP91, STMN1, SPTBN1, PRKCG, HSP90AB1, HSP90AA1, CEND1, NEFM, NDRG2, SGIP1, AKAP12, NEFH, MAP2, MAP1B, BASP1, GFAP, BIN1, DNAJC5, MAP1A, RTN4, MARCKS, MAPT, ADD1, MBP
